Gene lists read by software from the paper's tables and supplementary files (Rummagene). Names were converted to human gene symbols, whatever the organism studied; row order is not kept.

Genes (41): IL6, DES, CCL18, CST1, SAA2, ADAMDEC1, BPIFB4, CCR3, MUC13, NR4A3, CXCL10, CCL23, PTGDR2, HLA-G, CCL26, CCL13, PRSS33, OSM, CXCL9, CLC, RSPO2, OLIG1, TF, NTS, CXCL5, NR4A1, CEBPE, FFAR3, COL6A5, CNMD, CCL24, RAB44, LIPN, CXCL11, SAA1, ADGRE3, EREG, AREG, IL13, PADI4, FETUB
Column: srep26604.nxml--Gene_name
Caption: The mRNAs with more than 16-folds difference between ECRSwNP and non-ECRSwNP are listed in **Table 1**  The mRNAs with over 16-folds difference between ECRSwNP and non-ECRSwNPCST1C20orf186NTSCCL18CCL13CCL26PADI4AREGCOL6A5CLCIGHELIPNEREGFETUBOSMCCL23NR4A1EMR3IL13FFAR3CCL24IL6CCR3RAB44NR4A3OLIG1CEBPEPRSS33LECT1GPR44SAA1SAA2CXCL5MUC13ADAMDEC1CXCL11CXCL9CXCL10TFHLA-GDESRSPO2

Paper: PMC4877582
